Paper: PMC12866042
Gene lists read by software from the paper's tables and supplementary files (Rummagene). Names were converted to human gene symbols, whatever the organism studied; row order is not kept.

Column: 13148_2025_2038_MOESM1_ESM.xlsx-Data_1-Unnamed_2
Genes (6): DNMT3B, DNMT3L, MBD1, MBD4, TET1, TET3

Column: 13148_2025_2038_MOESM1_ESM.xlsx-Data_6-Co-occurrence_MSK-ICI_dataset
Genes (10): ARID1B, ARID2, BRD4, DNMT1, DNMT3B, EP300, EZH2, SMARCD1, TET1, TET2

Column: 13148_2025_2038_MOESM1_ESM.xlsx-Data_6-Unnamed_1
Genes (38): APC, ARID1A, ARID1B, ARID2, ATRX, BRD4, CREBBP, DAXX, DNMT1, DNMT3A, DNMT3B, EGFR, EP300, EZH2, IDH1, KDM5A, KDM5C, KDM6A, KMT2A, KMT2C, KMT2D, KRAS, MLH1, MSH2, MSH6, NSD1, PBRM1, PIK3CA, PMS1, PMS2, POLD1, POLE, SETD2, SMARCA4, SMARCB1, TET1, TET2, TP53

Column: 13148_2025_2038_MOESM1_ESM.xlsx-Data_7-Co-occurrence_TCGA_dataset
Genes (11): CHD1, DNMT1, DNMT3B, EZH1, EZH2, HDAC4, MBD4, NSD2, PHF23, SMARCD1, TET3

Column: 13148_2025_2038_MOESM1_ESM.xlsx-Data_7-Unnamed_1
Genes (44): ATRX, BRD4, BRD8, CHD1, CHD2, CHD3, CHD4, CHD5, CHD6, CHD7, CHD8, CREBBP, DAXX, DNMT1, DNMT3A, DNMT3B, DNMT3L, EP300, EZH1, EZH2, HDAC2, HDAC4, HDAC9, ING1, KDM2B, KDM5C, KDM6A, KMT2A, KMT2C, KMT2D, MBD1, MBD4, NSD1, NSD2, PHF23, PHF6, PRDM9, SETD1A, SETD1B, SETD2, SMARCE1, TET1, TET2, TET3
